Paper: PMC6272085
Gene lists read by software from the paper's tables and supplementary files (Rummagene). Names were converted to human gene symbols, whatever the organism studied; row order is not kept.

Column: CAS-109-4025-s001.xlsx-Table_S1-Table_S1_Primers_for_PCR
Caption: Click here for additional data file
Genes (5): CTNNB1, KRAS, PIK3CA, PTEN, TP53
